Gene lists read by software from the paper's tables and supplementary files (Rummagene). Names were converted to human gene symbols, whatever the organism studied; row order is not kept.

Genes (433): ACP6 ACSS3 ACTC1 ACTL8 ADAMTS5 ADAT1 ADCY2 ADCY8 ADGRB3 ADHFE1 ADRB2 AGBL1 AHCTF1 ALDH18A1 ALX4 AMPD1 ANGPT1 ANO2 ANTXR2 ANXA3 APOF APOL6 APP AQP4 ARFGEF3 ARHGAP12 ARHGAP24 ARHGAP29 ARHGAP42 ARMC2 ARV1 ASB14 ASCL1 ASIC2 ATP11A ATP6V1G1 B3GNT8 BARHL2 BATF3 BBS4 BCHE BDNF BHMT2 BLM BMP15 BTBD9 C1QTNF7 C1orf87 C2CD5 CAB39 CACNA1B CACNA1E CACNA1S CACNA2D1 CALD1 CALML3 CAMK2A CAMK2B CAMSAP3 CARMIL2 CASP1 CASZ1 CAVIN2 CBX5 CCDC174 CCDC80 CCDC83 CCDC88B CCNJL CDC5L CDCA7 CDH8 CELF1 CEP20 CFAP57 CKS2 CLIP1 CLRN1 COL22A1 COL6A3 CSGALNACT2 CSMD1 CSMD3 CSRP2 CTNNBL1 CXCL14 DARS1 DCLRE1B DDAH1 DDIT4L DEPTOR DISP3 DMRT3 DOCK1 DOCK10 DRD5 DUSP10 DVL3 DYM DYNLT5 E2F3 EEF1A1 EFNA5 EFNB2 EGFLAM EIF4G3 ELAPOR1 ENOX1 ENPP1 EPB41 EPB41L2 ETV5 EXT1 F3 FAM184A FAM187B FBLN1 FBXL20 FBXO34 FBXO46 FBXW7 FECH FNDC1 FOXN3 FRMPD2 FTH1 FUBP3 FZD1 GAPDHS GAREM1 GAREM2 GARIN2 GASK1B GATAD2A GATB GDNF GINS1 GNAT3 GNPDA1 GPD1L GPM6B GPR18 GPRIN1 GRAMD2B GRIA1 GRIA4 GRID2 GRIK1 GRIN2A GRIN2B GRK7 GSDMC GSTM3 GTF3C3 GYPC HDAC2 HENMT1 HHAT HHLA2 HIBCH HID1 HIVEP3 HMGB4 HNRNPK HSPA14 IFTAP IL17RA IL1RAP IL4R INO80D INPP4B INSIG1 IPMK IQGAP2 IRX5 ITIH4 ITPR2 ITPRID2 JAM2 KAT14 KCNG1 KCNIP3 KCNK2 KCNMA1 KIAA1671 KIF26B KIT KLHDC10 KLHL28 KLK4 LAMA1 LANCL2 LCORL LGALS8 LIFR LIMK2 LIPC LMBRD1 LMCD1 LMO4 LRRC3 LRRC55 LRRK1 LRRTM1 LRRTM2 LRTM2 LYST LZTS1 M1AP MACROH2A1 MAN1A1 MAP2 MAP2K4 MAP3K2 MAP3K7 MAPK4 MAPRE3 MAS1 MB21D2 MBD2 MBL2 MDM2 MECP2 METAP1D MID1IP1 MMP2 MPLKIP MRPL3 MRPL33 MTCL1 MTMR14 MTNAP1 MTRES1 MTUS2 MYC MYCBPAP MYO16 MYO5C MYT1 NAALADL2 NDEL1 NDUFC1 NEDD9 NFASC NFATC2 NFKB1 NIPA2 NIT2 NKX3-2 NOL4 NPBWR2 NRXN1 NT5C2 NTAN1 NTM NUDT16 NUF2 NUP42 OXNAD1 OXSR1 PAIP1 PAPOLA PBRM1 PBX3 PDE1A PEAK1 PGPEP1L PHF3 PHTF2 PHYKPL PIK3R1 PIRT PKIA PKIB PLA2G5 PLCB1 PLD5 PLEKHB2 PLEKHM1 PLXNA1 PLXNA2 PNPLA8 POC1A POLR2E POMP POP1 POU2F2 POU6F2 PPARGC1A PPP1R15B PPP2R5E PRDM5 PRKCA PRKCQ PRMT5 PROS1 PTDSS1 PTPN12 PTPRT QTMAN RAB33B RAD18 RARRES2 RD3 REEP3 RERE RGMA RIMS1 RIMS2 RIPK1 RMI1 RNF185 RNF19A ROBO1 RSPO2 RTTN RUNX1T1 RYR2 SACS SASH1 SCD5 SCYL1 SDHAF4 SEC61B SEMA6A SEMA6D SEPSECS SEZ6L SH2D4B SH3BP4 SKOR1 SLAMF1 SLC14A2 SLC17A5 SLC24A4 SLC26A4 SLC28A2 SLC28A3 SLC35D2 SLC44A3 SLC6A1 SLMAP SMAD6 SMU1 SNAP25 SNAPC3 SNRNP48 SOCS5 SPNS2 SPNS3 SPRED2 SRBD1 SRM SRPX SSPN ST6GALNAC5 ST8SIA2 STK17B STMN2 STXBP6 SUPT3H SYNPO SYPL1 SYT1 TAAR5 TAB2 TAF15 TBC1D22A TBX18 TCEANC2 TCOF1 TEAD1 TECTA TEX36 TFR2 TGFBR2 THNSL2 TIMM17A TIPE3 TMA16 TMEM106B TMEM132E TMEM182 TMEM268 TMEM50B TMEM94 TNFAIP3 TNP1 TPBG TRIM24 TRIM29 TRIM33 TRIM9 TRRAP TTLL7 TTPA TUBGCP2 TXNDC5 UBE2G1 UBIAD1 UBXN2A UBXN6 UGT8 ULK2 ULK4 UQCRC2 USP12 USP15 USP40 USP46 USP48 VAV3 VGLL3 VPS26B VRK1 WDR11 WDR59 WDR72 XKR4 XRN2 XXYLT1 ZBTB44 ZBTB6 ZC3H12C ZDHHC21 ZFP3 ZMIZ1 ZMYM3 ZMYND11 ZNF217 ZNF277 ZNF282 ZNF518A
Column: 41598_2019_54456_MOESM3_ESM.xlsx-Sheet1-Unnamed_5
Caption: (>10%, FDR < 0.05) in sGC offspring relative to control (Fig. 3A, Supplementary Table **S2**)  Supplementary Table S2

Paper: PMC6890750
